Paper: PMC8750410
Source: Rummagene, which extracts columns of genes from supplementary tables. Genes are given as human symbols even where the study used another organism, and not in the table's order.

Column: cancers-14-00032.nxml--Genes
Caption: with >70% of patients showing mutations or focal CNA involving genes in these pathways (**Table 4**)  Molecular characteristics of hypodiploid <40 chromosomes B-ALL (Adapted from Holmfelt et al., 2013 [30])MutationNF1KRASNRASPTPN11FLT3CRLF2MAPK1GAB2EPHA7RASA2IKZF1IKZF2IKZF3PAX5EBF1VPREB1CDKN2A/BTP53RB1ETV6Histone cluster (6p22)ARID1BPAG1ARPP21SLX4IP (C20orf194)CUL5FAM53BPDS5B (APRIN)ANKRD11DMD
Genes (26): ANKRD11, ARID1B, ARPP21, CRLF2, CUL5, DMD, EBF1, EPHA7, ETV6, FAM53B, FLT3, GAB2, IKZF1, IKZF2, IKZF3, KRAS, MAPK1, NF1, NRAS, PAG1, PAX5, PTPN11, RASA2, RB1, TP53, VPREB1
